Paper: PMC8210587
Gene lists read by software from the paper's tables and supplementary files (Rummagene). Names were converted to human gene symbols, whatever the organism studied; row order is not kept.

Column: JEM_20210583_TableS4.docx-0-Table_S4_Female_vs_male_SARS-CoV-2_positive_patients_related_to_Fig_1; JEM_20210583_TableS4.docx-0-Table_S4_Female_vs_male_SARS-CoV-2_positive_patients_related_to_Fig_1_2
Caption: SARS-CoV-2–positive NP swabs. Related to Fig. S1 and Table S1, Table S2, Table S3, **Table S4**  lists differentially expressed genes in SARS-CoV-2–positive female versus male patients  Click here for additional data file
Genes (14): DDX3Y EIF1AY KDM5D KDM6A MTURN NLGN4Y RPS4Y1 SMC1A TBL1Y TMSB4Y USP9Y UTY ZFX ZFY

Column: JEM_20210583_TableS6.docx-0-Table_S6_Admitted_patients_vs_outpatients_related_to_Fig_1; JEM_20210583_TableS6.docx-0-Table_S6_Admitted_patients_vs_outpatients_related_to_Fig_1_2
Caption: Fig. S1 and Table S1, Table S2, Table S3, Table S4, Table S5, and **Table S6**  lists differentially expressed genes in SARS-CoV-2–positive admitted patients versus outpatients  Click here for additional data file
Genes (33): CDKN2A CHRNB1 CRYBG2 DUSP5 ECM1 EMP1 GPR34 H2AC25 HAPLN3 HDAC9 HMGB3 KRT13 KRT80 LPIN1 LSM3 MOCS2 MUC21 OGFRL1 PADI1 PHLDA1 PRSS27 RNASE7 RRM2 SCEL SEMA7A SKA2 SNCA SPRR3 TCEA3 TICAM1 TMPRSS11B TUFT1 ZBED3

Column: JEM_20210583_TableS2.xlsx-S1_SARS-CoV-2_vs_control-Unnamed_2
Caption: identify patients with viral respiratory infection (OASL, IFIT2, and CXCL10; Fig. 1 A and **Table S2**)  lists differentially expressed genes in SARS-CoV-2–positive patients versus negative controls  Click here for additional data file
Genes (1550): AASS ABCA5 ABCC4 ABCD1 ABHD17A ABI3 ABTB2 ACAP1 ACE2 ACHE ACKR3 ACO1 ACOD1 ACOT7 ACOT9 ACP2 ACP5 ACSL1 ACSM3 ACSS3 ACTB ADA ADAM28 ADAM8 ADAMDEC1 ADAMTS1 ADAMTSL4 ADAP2 ADAR ADAT3 ADCY7 ADGRA3 ADGRE2 ADGRE5 ADGRG3 ADGRL3 ADGRV1 ADH6 ADM ADORA3 ADPRH AGL AGRN AIF1 AIF1L AIM2 AKIRIN2 AKR1C3 AKT3 ALDH16A1 ALDH7A1 ALOX5 ALOX5AP ALPK3 ALPL AMDHD2 AMN AMOTL1 AMOTL2 AMY2B ANKAR ANKH ANKRD22 ANKRD6 ANO10 ANO8 ANOS1 ANXA2R AOAH AP1S2 AP5B1 AP5Z1 APBA1 APBB1IP APLF APOBEC3A APOBEC3B APOBEC3F APOBEC3G APOBR APOL1 APOL2 APOL3 APOL4 APOL6 AQP9 AR ARB2A ARHGAP15 ARHGAP25 ARHGAP30 ARHGAP31 ARHGAP4 ARHGAP45 ARHGAP9 ARHGDIB ARHGEF26 ARID5A ARL11 ARPC1B ARRB2 ARRDC2 ARSD ASPG ASPHD2 ASS1 ASXL3 ATF5 ATG2A ATP10A ATP13A1 ATP6V1C2 ATP8A1 ATP8B4 B2M B3GNT3 B3GNT6 BAK1 BASP1 BATF BATF2 BBC3 BCAR1 BCAT1 BCKDHB BCL2A1 BCL2L14 BCL2L15 BCL3 BEST1 BEX2 BID BIN2 BIRC3 BLOC1S3 BMPR1B BOP1 BRI3 BST2 BTK BTN3A1 BTN3A2 BTN3A3 C11orf96 C17orf67 C19orf38 C1QA C1QB C1QC C1R C1orf74 C2 C3 C3AR1 C4A C4B CA8 CACNA1A CACNB4 CACTIN CADM1 CALB1 CALHM2 CALHM6 CAPG CAPN14 CAPN15 CARD11 CARD16 CARMIL2 CASP1 CASP4 CATSPERB CBR3 CCBE1 CCDC194 CCDC7 CCDC71L CCDC85B CCDC88B CCL18 CCL19 CCL2 CCL20 CCL3 CCL3L3 CCL4 CCL4L2 CCL5 CCL8 CCN1 CCN2 CCNB1IP1 CCND2 CCNO CCR1 CCR3 CCR5 CCR7 CCRL2 CCT6B CD14 CD163 CD177 CD180 CD2 CD200R1 CD209 CD247 CD274 CD300A CD300C CD300E CD300LB CD300LF CD33 CD37 CD38 CD4 CD48 CD52 CD53 CD68 CD69 CD7 CD72 CD74 CD80 CD84 CD86 CD8A CD93 CD96 CDC42EP1 CDC42EP2 CDC42EP5 CDCA7L CDH11 CDH23 CDIN1 CDK2AP2 CDKN1A CDKN1C CDKN2B CDON CEACAM1 CEACAM3 CEACAM5 CEACAM6 CEBPB CEBPD CEP170B CEP295NL CEP68 CEP85L CERK CFB CFD CFL1 CFP CGAS CHST11 CHST2 CIITA CIMAP1B CITED4 CKS2 CLCN5 CLDN23 CLDN3 CLEC12A CLEC2B CLEC4A CLEC4E CLEC7A CLGN CLIC2 CLIC3 CLSTN2 CLTCL1 CMKLR1 CMPK2 CMTM3 CMTM4 CNFN CNP CNTN4 COL17A1 COL18A1 COL1A1 COL4A5 COL4A6 COL9A2 COMTD1 CORO1A COTL1 COXFA4L3 CPA4 CPED1 CPM CPNE5 CPTP CR1 CRB3 CREB3L1 CREM CRIP1 CRNN CRYBG2 CSF1 CSF1R CSF2RA CSF2RB CSF3 CSF3R CSK CSMD1 CSRNP1 CSRP2 CST3 CST7 CTSK CTSL CTSW CTU1 CTXN1 CXCL1 CXCL10 CXCL11 CXCL12 CXCL16 CXCL2 CXCL3 CXCL6 CXCL8 CXCL9 CXCR1 CXCR3 CXCR6 CYBA CYBB CYBC1 CYBRD1 CYFIP2 CYP26A1 CYP2F1 CYP2S1 CYSRT1 CYTH4 CYTIP DAB2 DAPP1 DCLK1 DCLK2 DDIT4L DDX60 DDX60L DEDD2 DENND1C DENND2A DENND5B DGAT1 DHX58 DMAC2L DNAH17 DNAJC25-GNG10 DNPH1 DOCK10 DOCK11 DOCK2 DOCK8 DOHH DOK3 DPH6 DPYS DPYSL3 DRAP1 DST DTX2 DTX3L DUOX2 DUOXA2 DUSP10 DUSP2 DUSP5 DUSP8 DYNC2H1 DYSF EBI3 ECI2 ECM1 EDIL3 EDN1 EEF1G EFHD2 EGFR EHBP1L1 EHD1 EHD4 EIF2AK2 EIF3E EIF3L EIF4B EIF4EBP1 ELAPOR2 ELF5 ELL ELMO1 EMILIN2 EMP1 EMP3 ENG ENTPD3 ENTPD5 EOMES EPPK1 EPS8L1 EPS8L2 EPSTI1 ERAP2 EREG ERMAP ERMN ETV7 EVA1B EVI2A EVI2B EYA1 FABP5 FAM107A FAM171B FAM174C FAM222A FAM78A FANCA FASLG FASN FAT2 FAT4 FAXC FBN1 FBXL15 FBXL19 FBXO39 FBXO46 FBXO6 FCER1G FCGBP FCGR1A FCGR2A FCGR3A FCHO1 FCN1 FERMT3 FES FFAR2 FGD2 FGD3 FGF13 FGFBP1 FGL2 FGR FLI1 FLNC FLRT3 FLVCR2 FMNL1 FMO2 FMO5 FOSL1 FOXJ1 FOXN2 FPR1 FPR3 FRAS1 FRMD3 FTL FUT3 FUT6 FYB1 FZD2 FZD4 GAB3 GADD45B GADD45G GADD45GIP1 GAL3ST4 GALK1 GAPT GARNL3 GBA1 GBP1 GBP2 GBP3 GBP4 GBP5 GCA GCH1 GCM1 GCNT3 GDF11 GDF15 GDPD3 GFI1 GIMAP1 GIMAP4 GIMAP5 GIMAP6 GIMAP7 GIMAP8 GJB4 GLDN GLIPR1 GLIPR2 GLRX GMIP GMNC GNA15 GNAL GNB4 GNG4 GNG5 GNLY GPR132 GPR141 GPR153 GPR162 GPR183 GPR82 GPR84 GPRC5A GPRIN3 GPSM3 GPX3 GRAP GRHL3 GRIN2D GRIN3A GRINA GRIP1 GRIP2 GRK2 GRN GSDMB GSDMD GSTM3 GSTO1 GTPBP1 GXYLT2 GZMA GZMB H1-1 H2AC16 H2AC25 H2AC6 H2AX H2BC11 H2BC12 H3C10 H3C12 H3C13 H4C13 H4C3 H4C5 HAMP HAPLN3 HAVCR2 HBG2 HCAR2 HCAR3 HCK HCST HDAC9 HDC HELB HELZ2 HERC5 HERC6 HES4 HESX1 HEXD HEY1 HIC1 HK2 HK3 HLA-A HLA-B HLA-C HLA-DMA HLA-DMB HLA-DRB1 HLA-DRB5 HLA-E HLA-F HLF HLX HMCN2 HMOX1 HOXB2 HPGD HRH2 HSD11B1 HSD17B14 HSH2D HSPA1A HSPA1B HSPA6 HTR2B HUNK HVCN1 HYKK ICAM1 ID3 IDO1 IER5 IER5L IFI16 IFI27 IFI30 IFI35 IFI44 IFI44L IFI6 IFIH1 IFIT1 IFIT2 IFIT3 IFIT5 IFITM1 IFITM2 IFITM3 IFNG IFNL1 IGFBP3 IGFBP5 IGSF3 IGSF6 IKBKE IKZF1 IKZF3 IL10 IL10RA IL12RB1 IL15RA IL17RD IL18RAP IL19 IL1A IL1RN IL21R IL27 IL2RA IL2RG IL32 IL4I1 IL6 IL7R INAFM1 INF2 INPP5D IRAG1 IRAK2 IRF1 IRF4 IRF5 IRF7 IRF8 IRF9 IRS1 IRX5 ISG15 ISG20 ITGA4 ITGA5 ITGAL ITGAX ITGB2 ITGB3BP ITGB7 ITK ITPRIP ITPRIPL1 JAK3 JOSD2 JUNB JUND KANTR KBTBD3 KCNA3 KCNAB2 KCNC4 KCNE4 KCNJ5 KCNMB1 KCNMB3 KCTD7 KDM6B KIAA0040 KIAA0513 KIF11 KIF21B KIFC3 KLF10 KLF16 KLF2 KLF6 KLHDC7B KLHL14 KLHL41 KLK10 KLRC1 KLRD1 KMO KNTC1 KRT13 KRT23 KRT24 KRT39 KRT4 KRT6A KRT6B KRT7 KRT80 KYNU LACTB LAG3 LAIR1 LAMA3 LAMB1 LAMP3 LAP3 LAPTM5 LAT2 LATS2 LCK LCN2 LCP1 LCP2 LDLR LENG9 LGALS3BP LGALS9 LGALS9B LGMN LGR5 LHFPL2 LILRA1 LILRA2 LILRA5 LILRA6 LILRB1 LILRB2 LILRB3 LILRB4 LIMD2 LIMK1 LIPG LITAF LMCD1 LMF2 LMO2 LOC122455342 LOC400499 LONRF2 LPIN2 LRFN1 LRG1 LRP10 LRP12 LRP1B LRRC25 LRRC26 LRRC45 LRWD1 LSAMP LSP1 LSR LST1 LTB LY6D LY6E LY9 LY96 LYL1 LYN LYPD2 LYPLAL1 LYSMD2 LYZ MAFA MAFB MAFK MALL MAOB MAP1B MAP1S MAP2K3 MAP3K11 MAP7D1 MARCHF1 MARCKS MARCO MAST3 MB MB21D2 MBOAT7 MCC MCEMP1 MCF2L2 MCOLN1 MCUB MDFI MDK MED16 MED25 MEFV MESP1 METRNL METTL25 METTL26 MFAP3L MFNG MFSD12 MGAM MICAL1 MICB MIDN MIIP MILR1 MISP MLKL MMD MMP10 MMP12 MMP13 MMP15 MMP25 MMP8 MNDA MOB3A MOB3C MOV10 MPEG1 MPV17L2 MROH6 MRPL12 MRPL53 MRPS12 MRPS18A MRTFB MS4A14 MS4A4A MS4A6A MS4A7 MSANTD4 MSN MSR1 MSRB1 MSRB3 MT2A MT3 MTHFD2L MTLN MTURN MTUS2 MUC1 MUC13 MUC2 MUC21 MUC3A MUC5AC MX1 MX2 MXD1 MYADM MYBPC3 MYD88 MYEOV MYH6 MYH7 MYO1F MYO1G MYO7A MZT2A NABP1 NACC1 NADK NAIP NAMPT NAT14 NBEAL2 NBPF11 NCAM1 NCAPG2 NCCRP1 NCF1 NCF2 NCF4 NCKAP1L NCKAP5 NCOA7 NECAP2 NECTIN2 NECTIN3 NEXN NFAM1 NFIL3 NFKB2 NFKBIA NFKBIB NFKBIE NFKBIZ NHS NICOL1 NINJ1 NINJ2 NIPSNAP1 NKAPL NKG7 NLGN2 NLRC3 NLRC4 NLRC5 NLRP3 NMI NMT2 NOC4L NOP10 NOPCHAP1 NOS3 NPL NR2E1 NR4A1 NR4A3 NRBF2 NRROS NRXN1 NSG1 NT5C3A NTNG2 NUAK1 NUB1 NUBPL NUPR1 OAS1 OAS2 OAS3 OASL OGFR OLR1 OSBPL1A OSCAR OTOF OVCA2 OVOL1 P2RX7 P2RY6 PAG1 PAK3 PALD1 PALS2 PANK1 PAPSS2 PAQR7 PAQR8 PARP10 PARP12 PARP14 PARP9 PARVA PATL2 PAX5 PAX6 PAXIP1 PCSK9 PDCD1 PDCD1LG2 PDE11A PDE1C PDE4B PDE7B PDGFB PDGFC PDLIM2 PDLIM4 PDZK1IP1 PEAK3 PECAM1 PEG10 PEX5L PFKFB3 PFN1 PGAP6 PGGHG PHGDH PHLDA1 PHLDA2 PIEZO1 PIK3AP1 PIK3CD PIK3CG PIK3R5 PILRA PIM1 PIM2 PIM3 PITPNM1 PKD2L1 PKHD1L1 PKIA PKN1 PKP3 PLA2G2F PLA2G4C PLA2G7 PLA2R1 PLAAT2 PLAAT4 PLAG1 PLAU PLAUR PLD1 PLD4 PLEK PLEKHA4 PLEKHB1 PLEKHF1 PLEKHN1 PLEKHO1 PLEKHO2 PLIN3 PLPP3 PLSCR1 PLVAP PLXNC1 PLXND1 PMAIP1 PML PMP22 PNMA3 PNPLA2 PNPT1 POFUT3 POLA1 POLD4 POSTN POU2F3 PPDPF PPIF PPM1K PPP1R12C PPP1R16A PPP1R18 PPP1R3B PPP1R9A PRDM1 PREX1 PRF1 PRKAB2 PRKCB PRKCQ PRKD2 PRKX PRMT2IP PRR5-ARHGAP8 PRR5L PRRX2 PRSS22 PRXL2A PSCA PSMB10 PSMB8 PSMB9 PSME2 PSTPIP1 PSTPIP2 PTGES PTGFR PTGS2 PTPN6 PTPN7 PTPRC PTPRE PTPRG PTPRH PTPRM PTPRO PTPRS PTX3 PWWP2B PYCARD PYHIN1 R3HDM4 RAB15 RAB29 RAB39A RAB3B RAB3IL1 RAB42 RAB43 RAB8A RAB8B RAC2 RANGAP1 RAP2B RARA RARRES1 RASAL1 RASAL3 RASGRP2 RASGRP3 RASSF3 RASSF7 RASSF8 RAVER1 RBCK1 RBM38 RCSD1 RELB RELT RENBP RESF1 RFX1 RGS1 RGS10 RGS14 RGS18 RGS19 RGS2 RGS22 RHBDF2 RHCG RHOF RHOG RHOH RHOU RHPN1 RIGI RILP RIMS1 RIN3 RIPK2 RMDN2 RNASE1 RNASE6 RNASE7 RNF114 RNF149 RNF166 RNF180 RNF19B RNF208 RNF213 RNF222 RNF31 RNF39 RP1L1 RPH3A RPL10A RPL17 RPL21 RPL3 RPL37A RPL39 RPL4 RPL5 RPL6 RPL7 RPL7A RPL9 RPS12 RPS14 RPS18 RPS23 RPS26 RPS3A RPS4X RPS6 RPS6KA4 RPS7 RPUSD1 RRAD RSAD2 RTP4 RUFY4 RUNX3 S100A10 S100A16 S100A9 S100P S1PR1 S1PR2 S1PR4 SAA1 SAA2 SAA2-SAA4 SAA4 SACK1A SACK1D SAMD4A SAMD9 SAMD9L SAMSN1 SASH3 SAT1 SBK1 SBNO2 SCAND1 SCEL SCHIP1 SCIMP SCML4 SCN3B SCN4B SCN9A SCRIB SDCBP2 SDS SDSL SEC14L2 SEC14L3 SEC14L6 SECTM1 SELL SELP SELPLG SEMA5A SEMA7A SEPTIN4 SERPINA1 SERPINB1 SERPINB11 SERPINB2 SERPINB8 SERPINB9 SERPINE1 SERPING1 SERTAD1 SERTAD3 SESN2 SESN3 SEZ6 SFMBT2 SFN SGPP1 SGTB SH2B3 SH2D1A SH2D1B SH2D2A SH2D3C SH3BGRL3 SH3BP1 SH3BP2 SHARPIN SHFL SHISA5 SHISA8 SHKBP1 SHPRH SIGIRR SIGLEC1 SIGLEC10 SIGLEC12 SIGLEC14 SIGLEC8 SIGLEC9 SIPA1 SIRPA SKAP2 SLA SLA2 SLAMF1 SLAMF7 SLAMF8 SLC11A1 SLC12A2 SLC14A1 SLC15A3 SLC16A13 SLC16A3 SLC1A4 SLC23A2 SLC25A28 SLC25A43 SLC2A3 SLC31A2 SLC34A2 SLC35D1 SLC38A5 SLC39A10 SLC43A2 SLC52A2 SLC68A1 SLC6A9 SLC7A5 SLC7A7 SLCO1A2 SLCO2B1 SLFN11 SLFN12 SLFN12L SLFN5 SLURP2 SMARCA1 SMCHD1 SMIM29 SNAPC2 SNCA SNX10 SNX18 SNX20 SNX8 SOCS1 SP100 SP110 SP140 SPARCL1 SPATS2L SPHK1 SPI1 SPNS2 SPRR1A SPRR2E SPRR3 SPTBN5 SQSTM1 SRF SRGN SRM SSTR2 SSTR3 SSX2IP ST14 ST3GAL4 STAB1 STAG3 STARD8 STAT1 STAT2 STAT5A STATH STK10 STK17B STK32A STMN3 STOML1 STX11 SULT1E1 SUPT3H SUSD3 SUSD4 SVOPL SYNGR2 SYT8 TAGAP TAP1 TAP2 TAPBP TASL TATDN1 TBC1D10C TBX1 TBX21 TCIM TCIRG1 TDRD7 TDRP TEN1 TENM2 TENT5A TESPA1 TET1 TFEC TGFB1 TGM1 TGM2 THEMIS2 THOC6 THSD7A TIAM2 TICAM1 TIMP1 TIMP2 TINAGL1 TJP3 TLNRD1 TLR1 TLR2 TLR3 TLR4 TLR6 TLR7 TLR9 TMC6 TMCC3 TMEM106A TMEM140 TMEM14A TMEM160 TMEM176A TMEM176B TMEM18 TMEM229B TMEM238 TMEM255A TMEM273 TMEM54 TMIGD3 TMSB10 TMSB4X TMSB4Y TMUB1 TNF TNFAIP2 TNFAIP3 TNFAIP6 TNFRSF10C TNFRSF12A TNFRSF14 TNFRSF1B TNFRSF8 TNFSF10 TNFSF13 TNFSF13B TNFSF14 TNFSF18 TNFSF8 TNIP3 TOMM7 TONSL TOR1B TOX2 TPD52L1 TRAF3IP3 TRAFD1 TRANK1 TREX1 TRIB1 TRIB2 TRIM14 TRIM21 TRIM22 TRIM25 TRIM38 TRIM5 TRIM6 TRIM66 TRIM69 TRPM2 TRPM3 TRPV2 TSHZ2 TSPAN8 TSPO TTLL12 TTYH1 TTYH3 TXNRD3 TYMP TYROBP UBA7 UBALD2 UBE2D1 UBE2L6 UBQLN3 UBQLNL UGT1A6 UGT2A1 UGT2A2 UMODL1 UNC13C UNC13D UNC93B1 UNG UPP1 USP18 VAMP5 VASH1 VASN VASP VIM VMO1 VNN1 VPS9D1 VSIG10L VSIG4 VSIR VSTM2L VTCN1 WARS1 WAS WASF3 WDFY4 WFDC2 WIPF1 WNT2B XAF1 XRCC2 YJU2 ZBP1 ZBTB45 ZBTB7B ZC3H12A ZC3H12D ZC3H3 ZC3HAV1 ZCCHC2 ZDBF2 ZEB2 ZFP30 ZFPM1 ZIK1 ZMAT1 ZNF112 ZNF14 ZNF181 ZNF267 ZNF296 ZNF354C ZNF419 ZNF438 ZNF467 ZNF469 ZNF483 ZNF510 ZNF519 ZNF524 ZNF559 ZNF571 ZNF573 ZNF577 ZNF598 ZNF605 ZNF614 ZNF662 ZNF683 ZNF704 ZNF710 ZNF726 ZNF737 ZNF780B ZNF814 ZNF831 ZNF846 ZNF91 ZNFX1 ZNHIT2 ZSWIM4 ZYX

Column: JEM_20210583_TableS2.xlsx-S1_SARS-CoV-2_vs_control-Unnamed_4
Genes (1554): AASS ABCA5 ABCC4 ABCD1 ABHD17A ABI3 ABTB2 ACAP1 ACE2 ACHE ACKR3 ACO1 ACOD1 ACOT7 ACOT9 ACP2 ACP5 ACSL1 ACSM3 ACSS3 ACTB ACTL10 ADA ADAM28 ADAM8 ADAMDEC1 ADAMTS1 ADAMTSL4 ADAP2 ADAR ADAT3 ADCY7 ADGRA3 ADGRE2 ADGRE5 ADGRG3 ADGRL3 ADGRV1 ADH6 ADM ADORA3 ADPRH AGL AGRN AIF1 AIF1L AIM2 AKIRIN2 AKR1C3 AKT3 ALDH16A1 ALDH7A1 ALOX5 ALOX5AP ALPK3 ALPL AMDHD2 AMN AMOTL1 AMOTL2 AMY2B ANKAR ANKH ANKRD22 ANKRD6 ANO10 ANO8 ANOS1 ANXA2R AOAH AP1S2 AP5B1 AP5Z1 APBA1 APBB1IP APLF APOBEC3A APOBEC3B APOBEC3F APOBEC3G APOBR APOL1 APOL2 APOL3 APOL4 APOL6 AQP9 AR ARB2A ARHGAP15 ARHGAP25 ARHGAP30 ARHGAP31 ARHGAP4 ARHGAP45 ARHGAP9 ARHGDIB ARHGEF26 ARID5A ARL11 ARPC1B ARRB2 ARRDC2 ARSD ASPG ASPHD2 ASS1 ASXL3 ATF5 ATG2A ATP10A ATP13A1 ATP6V1C2 ATP8A1 ATP8B4 B2M B3GNT3 B3GNT6 BAK1 BASP1 BATF BATF2 BBC3 BCAR1 BCAT1 BCKDHB BCL2A1 BCL2L14 BCL2L15 BCL3 BEST1 BEX2 BID BIN2 BIRC3 BLOC1S3 BMPR1B BOP1 BRI3 BST2 BTK BTN3A1 BTN3A2 BTN3A3 C11orf96 C17orf67 C19orf38 C1QA C1QB C1QC C1R C1orf74 C2 C3 C3AR1 C4A C4B CA8 CACNA1A CACNB4 CACTIN CADM1 CALB1 CALHM2 CALHM6 CAPG CAPN14 CAPN15 CARD11 CARD16 CARMIL2 CASP1 CASP4 CATSPERB CBR3 CCBE1 CCDC194 CCDC7 CCDC71L CCDC85B CCDC88B CCL18 CCL19 CCL2 CCL20 CCL3 CCL3L3 CCL4 CCL4L2 CCL5 CCL8 CCN1 CCN2 CCNB1IP1 CCND2 CCNO CCR1 CCR3 CCR5 CCR7 CCRL2 CCT6B CD14 CD163 CD177 CD180 CD2 CD200R1 CD209 CD247 CD274 CD300A CD300C CD300E CD300LB CD300LF CD33 CD37 CD38 CD4 CD48 CD52 CD53 CD68 CD69 CD7 CD72 CD74 CD80 CD84 CD86 CD8A CD93 CD96 CDC42EP1 CDC42EP2 CDC42EP5 CDCA7L CDH11 CDH23 CDIN1 CDK2AP2 CDKN1A CDKN1C CDKN2B CDON CEACAM1 CEACAM3 CEACAM5 CEACAM6 CEBPB CEBPD CEP170B CEP295NL CEP68 CEP85L CERK CFB CFD CFL1 CFP CGAS CHST11 CHST2 CIITA CIMAP1B CITED4 CKS2 CLCN5 CLDN23 CLDN3 CLEC12A CLEC2B CLEC4A CLEC4E CLEC7A CLGN CLIC2 CLIC3 CLSTN2 CLTCL1 CMKLR1 CMPK2 CMTM3 CMTM4 CNFN CNP CNTN4 COL17A1 COL18A1 COL1A1 COL4A5 COL4A6 COL9A2 COMTD1 CORO1A COTL1 COXFA4L3 CPA4 CPED1 CPM CPNE5 CPTP CR1 CRB3 CREB3L1 CREM CRIP1 CRNN CRYBG2 CSF1 CSF1R CSF2RA CSF2RB CSF3 CSF3R CSK CSMD1 CSRNP1 CSRP2 CST3 CST7 CTSK CTSL CTSW CTU1 CTXN1 CXCL1 CXCL10 CXCL11 CXCL12 CXCL16 CXCL2 CXCL3 CXCL6 CXCL8 CXCL9 CXCR1 CXCR3 CXCR6 CYBA CYBB CYBC1 CYBRD1 CYFIP2 CYP26A1 CYP2F1 CYP2S1 CYSRT1 CYTH4 CYTIP DAB2 DAPP1 DCLK1 DCLK2 DDIT4L DDX60 DDX60L DEDD2 DENND1C DENND2A DENND5B DGAT1 DHX58 DMAC2L DNAH17 DNAJC25-GNG10 DNPH1 DOCK10 DOCK11 DOCK2 DOCK8 DOHH DOK3 DPH6 DPYS DPYSL3 DRAP1 DST DTX2 DTX3L DUOX2 DUOXA2 DUSP10 DUSP2 DUSP5 DUSP8 DYNC2H1 DYSF EBI3 ECI2 ECM1 EDIL3 EDN1 EEF1G EFHD2 EGFR EHBP1L1 EHD1 EHD4 EIF2AK2 EIF3E EIF3L EIF4B EIF4EBP1 ELAPOR2 ELF5 ELL ELMO1 EMILIN2 EMP1 EMP3 ENG ENTPD3 ENTPD5 EOMES EPPK1 EPS8L1 EPS8L2 EPSTI1 ERAP2 EREG ERMAP ERMN ETV7 EVA1B EVI2A EVI2B EYA1 FABP5 FAM107A FAM171B FAM174C FAM222A FAM78A FANCA FASLG FASN FAT2 FAT4 FAXC FBN1 FBXL15 FBXL19 FBXO39 FBXO46 FBXO6 FCER1G FCGBP FCGR1A FCGR2A FCGR3A FCHO1 FCN1 FERMT3 FES FFAR2 FGD2 FGD3 FGF13 FGFBP1 FGL2 FGR FLI1 FLNC FLRT3 FLVCR2 FMNL1 FMO2 FMO5 FOSL1 FOXJ1 FOXN2 FPR1 FPR3 FRAS1 FRMD3 FTL FUT3 FUT6 FYB1 FZD2 FZD4 GAB3 GADD45B GADD45G GADD45GIP1 GAL3ST4 GALK1 GAPT GARNL3 GBA1 GBP1 GBP2 GBP3 GBP4 GBP5 GCA GCH1 GCM1 GCNT3 GDF11 GDF15 GDPD3 GFI1 GIMAP1 GIMAP4 GIMAP5 GIMAP6 GIMAP7 GIMAP8 GJB4 GLDN GLIPR1 GLIPR2 GLRX GMIP GMNC GNA15 GNAL GNB4 GNG4 GNG5 GNLY GPR132 GPR141 GPR153 GPR162 GPR183 GPR82 GPR84 GPRC5A GPRIN3 GPSM3 GPX3 GRAP GRHL3 GRIN2D GRIN3A GRINA GRIP1 GRIP2 GRK2 GRN GSDMB GSDMD GSTM3 GSTO1 GTPBP1 GXYLT2 GZMA GZMB H1-1 H2AC16 H2AC18 H2AC25 H2AC6 H2AX H2BC11 H2BC12 H3C10 H3C12 H3C13 H4C13 H4C3 H4C5 HAMP HAPLN3 HAVCR2 HBG2 HCAR2 HCAR3 HCK HCST HDAC9 HDC HELB HELZ2 HERC5 HERC6 HES4 HESX1 HEXD HEY1 HFE HIC1 HK2 HK3 HLA-A HLA-B HLA-C HLA-DMA HLA-DMB HLA-DRB1 HLA-DRB5 HLA-E HLA-F HLF HLX HMCN2 HMOX1 HOXB2 HPGD HRH2 HSD11B1 HSD17B14 HSH2D HSPA1A HSPA1B HSPA6 HTR2B HUNK HVCN1 HYKK ICAM1 ID3 IDO1 IER5 IER5L IFI16 IFI27 IFI30 IFI35 IFI44 IFI44L IFI6 IFIH1 IFIT1 IFIT2 IFIT3 IFIT5 IFITM1 IFITM2 IFITM3 IFNG IFNL1 IGFBP3 IGFBP5 IGSF3 IGSF6 IKBKE IKZF1 IKZF3 IL10 IL10RA IL12RB1 IL15RA IL17RD IL18RAP IL19 IL1A IL1RN IL21R IL27 IL2RA IL2RG IL32 IL4I1 IL6 IL7R INAFM1 INF2 INPP5D IRAG1 IRAK2 IRF1 IRF4 IRF5 IRF7 IRF8 IRF9 IRS1 IRX5 ISG15 ISG20 ITGA4 ITGA5 ITGAL ITGAX ITGB2 ITGB3BP ITGB7 ITK ITPRIP ITPRIPL1 JAK3 JOSD2 JUNB JUND KANTR KBTBD3 KCNA3 KCNAB2 KCNC4 KCNE4 KCNJ5 KCNMB1 KCNMB3 KCTD7 KDM6B KIAA0040 KIAA0513 KIF11 KIF21B KIFC3 KLF10 KLF16 KLF2 KLF6 KLHDC7B KLHL14 KLHL41 KLK10 KLRC1 KLRD1 KMO KNTC1 KRT13 KRT23 KRT24 KRT39 KRT4 KRT6A KRT6B KRT7 KRT80 KYNU LACTB LAG3 LAIR1 LAMA3 LAMB1 LAMP3 LAP3 LAPTM5 LAT2 LATS2 LCK LCN2 LCP1 LCP2 LDLR LENG9 LGALS3BP LGALS9 LGALS9B LGMN LGR5 LHFPL2 LILRA1 LILRA2 LILRA5 LILRA6 LILRB1 LILRB2 LILRB3 LILRB4 LIMD2 LIMK1 LIPG LITAF LMCD1 LMF2 LMO2 LONRF2 LPIN2 LRFN1 LRG1 LRP10 LRP12 LRP1B LRRC25 LRRC26 LRRC45 LRWD1 LSAMP LSP1 LSR LST1 LTB LY6D LY6E LY9 LY96 LYL1 LYN LYPD2 LYPLAL1 LYSMD2 LYZ MAFA MAFB MAFK MALL MAOB MAP1B MAP1S MAP2K3 MAP3K11 MAP7D1 MARCHF1 MARCKS MARCO MAST3 MB MB21D2 MBOAT7 MCC MCEMP1 MCF2L2 MCOLN1 MCUB MDFI MDK MED16 MED25 MEFV MESP1 METRNL METTL25 METTL26 MFAP3L MFNG MFSD12 MGAM MICAL1 MICB MIDN MIIP MILR1 MISP MLKL MMD MMP10 MMP12 MMP13 MMP15 MMP25 MMP8 MNDA MOB3A MOB3C MOV10 MPEG1 MPV17L2 MROH6 MRPL12 MRPL53 MRPS12 MRPS18A MRTFB MS4A14 MS4A4A MS4A6A MS4A7 MSANTD4 MSN MSR1 MSRB1 MSRB3 MT2A MT3 MTHFD2L MTLN MTURN MTUS2 MUC1 MUC13 MUC2 MUC21 MUC3A MUC5AC MX1 MX2 MXD1 MYADM MYBPC3 MYD88 MYEOV MYH6 MYH7 MYO1F MYO1G MYO7A MZT2A NABP1 NACC1 NADK NAIP NAMPT NAT14 NBEAL2 NBPF11 NCAM1 NCAPG2 NCCRP1 NCF1 NCF2 NCF4 NCKAP1L NCKAP5 NCOA7 NCOR2 NECAP2 NECTIN2 NECTIN3 NEXN NFAM1 NFIL3 NFKB2 NFKBIA NFKBIB NFKBIE NFKBIZ NHS NICOL1 NINJ1 NINJ2 NIPSNAP1 NKAPL NKG7 NLGN2 NLRC3 NLRC4 NLRC5 NLRP3 NMI NMT2 NOC4L NOP10 NOPCHAP1 NOS3 NPL NR2E1 NR4A1 NR4A3 NRBF2 NRROS NRXN1 NSG1 NT5C3A NTNG2 NUAK1 NUB1 NUBPL NUPR1 OAS1 OAS2 OAS3 OASL OGFR OLR1 ORAI1 OSBPL1A OSCAR OTOF OVCA2 OVOL1 P2RX7 P2RY6 PAG1 PAK3 PALD1 PANK1 PAPSS2 PAQR7 PAQR8 PARP10 PARP12 PARP14 PARP9 PARVA PATL2 PAX5 PAX6 PAXIP1 PCSK9 PDCD1 PDCD1LG2 PDE11A PDE1C PDE4B PDE7B PDGFB PDGFC PDLIM2 PDLIM4 PDZK1IP1 PEAK3 PECAM1 PEG10 PEX5L PFKFB3 PFN1 PGAP6 PGGHG PHGDH PHLDA1 PHLDA2 PIEZO1 PIK3AP1 PIK3CD PIK3CG PIK3R5 PILRA PIM1 PIM2 PIM3 PITPNM1 PKD2L1 PKHD1L1 PKIA PKN1 PKP3 PLA2G2F PLA2G4C PLA2G7 PLA2R1 PLAAT2 PLAAT4 PLAG1 PLAU PLAUR PLD1 PLD4 PLEK PLEKHA4 PLEKHB1 PLEKHF1 PLEKHN1 PLEKHO1 PLEKHO2 PLIN3 PLPP3 PLSCR1 PLVAP PLXNC1 PLXND1 PMAIP1 PML PMP22 PNMA3 PNPLA2 PNPT1 POFUT3 POLA1 POLD4 POSTN POU2F3 PPDPF PPIF PPM1K PPP1R12C PPP1R16A PPP1R18 PPP1R3B PPP1R9A PRDM1 PREX1 PRF1 PRKAB2 PRKCB PRKCQ PRKD2 PRKX PRMT2IP PRR5-ARHGAP8 PRR5L PRRX2 PRSS22 PRXL2A PSCA PSMB10 PSMB8 PSMB9 PSME2 PSTPIP1 PSTPIP2 PTGES PTGFR PTGS2 PTPN6 PTPN7 PTPRC PTPRE PTPRG PTPRH PTPRM PTPRO PTPRS PTX3 PWWP2B PYCARD PYHIN1 R3HDM4 RAB15 RAB29 RAB39A RAB3B RAB3IL1 RAB42 RAB43 RAB8A RAB8B RAC2 RANGAP1 RAP2B RARA RARRES1 RASAL1 RASAL3 RASGRP2 RASGRP3 RASSF3 RASSF7 RASSF8 RAVER1 RBCK1 RBM38 RCSD1 RELB RELT RENBP RESF1 RFX1 RGS1 RGS10 RGS14 RGS18 RGS19 RGS2 RGS22 RHBDF2 RHCG RHOF RHOG RHOH RHOU RHPN1 RIGI RILP RIMS1 RIN3 RIPK2 RMDN2 RNASE1 RNASE6 RNASE7 RNF114 RNF149 RNF166 RNF180 RNF19B RNF208 RNF213 RNF222 RNF31 RNF39 RP1L1 RPH3A RPL10A RPL17 RPL21 RPL3 RPL37A RPL39 RPL4 RPL5 RPL6 RPL7 RPL7A RPL9 RPS12 RPS14 RPS18 RPS23 RPS26 RPS3A RPS4X RPS6 RPS6KA4 RPS7 RPUSD1 RRAD RSAD2 RTP4 RUFY4 RUNX3 S100A10 S100A16 S100A9 S100P S1PR1 S1PR2 S1PR4 SAA1 SAA2 SAA2-SAA4 SAA4 SACK1A SACK1D SAMD4A SAMD9 SAMD9L SAMSN1 SASH3 SAT1 SBK1 SBNO2 SCAND1 SCEL SCHIP1 SCIMP SCML4 SCN3B SCN4B SCN9A SCO2 SCRIB SDCBP2 SDS SDSL SEC14L2 SEC14L3 SEC14L6 SECTM1 SELL SELP SELPLG SEMA5A SEMA7A SEPTIN4 SERPINA1 SERPINB1 SERPINB11 SERPINB2 SERPINB8 SERPINB9 SERPINE1 SERPING1 SERTAD1 SERTAD3 SESN2 SESN3 SEZ6 SFMBT2 SFN SGPP1 SGTB SH2B3 SH2D1A SH2D1B SH2D2A SH2D3C SH3BGRL3 SH3BP1 SH3BP2 SHARPIN SHFL SHISA5 SHISA8 SHKBP1 SHPRH SIGIRR SIGLEC1 SIGLEC10 SIGLEC12 SIGLEC14 SIGLEC5 SIGLEC8 SIGLEC9 SIPA1 SIRPA SKAP2 SLA SLA2 SLAMF1 SLAMF7 SLAMF8 SLC11A1 SLC12A2 SLC14A1 SLC15A3 SLC16A13 SLC16A3 SLC1A4 SLC23A2 SLC25A28 SLC25A43 SLC2A3 SLC31A2 SLC34A2 SLC35D1 SLC38A5 SLC39A10 SLC43A2 SLC52A2 SLC68A1 SLC6A9 SLC7A5 SLC7A7 SLCO1A2 SLCO2B1 SLFN11 SLFN12 SLFN12L SLFN5 SLURP2 SMARCA1 SMCHD1 SMIM29 SNAPC2 SNCA SNX10 SNX18 SNX20 SNX8 SOCS1 SP100 SP110 SP140 SPARCL1 SPATS2L SPHK1 SPI1 SPNS2 SPRR1A SPRR2E SPRR3 SPTBN5 SQSTM1 SRF SRGN SRM SSTR2 SSTR3 SSX2IP ST14 ST3GAL4 STAB1 STAG3 STARD8 STAT1 STAT2 STAT5A STATH STK10 STK17B STK32A STMN3 STOML1 STX11 SULT1E1 SUPT3H SUSD3 SUSD4 SVOPL SYNGR2 SYT8 TAGAP TAP1 TAP2 TAPBP TASL TATDN1 TBC1D10C TBX1 TBX21 TCIM TCIRG1 TDRD7 TDRP TEN1 TENM2 TENT5A TESPA1 TET1 TFEC TGFB1 TGM1 TGM2 THEMIS2 THOC6 THSD7A TIAM2 TICAM1 TIMP1 TIMP2 TINAGL1 TJP3 TLNRD1 TLR1 TLR2 TLR3 TLR4 TLR6 TLR7 TLR9 TMC6 TMCC3 TMEM106A TMEM140 TMEM14A TMEM160 TMEM176A TMEM176B TMEM18 TMEM229B TMEM238 TMEM255A TMEM273 TMEM54 TMIGD3 TMSB10 TMSB4X TMSB4Y TMUB1 TNF TNFAIP2 TNFAIP3 TNFAIP6 TNFRSF10C TNFRSF12A TNFRSF14 TNFRSF1B TNFRSF8 TNFSF10 TNFSF13 TNFSF13B TNFSF14 TNFSF18 TNFSF8 TNIP3 TOMM7 TONSL TOR1B TOX2 TPD52L1 TRAF3IP3 TRAFD1 TRANK1 TREX1 TRIB1 TRIB2 TRIM14 TRIM21 TRIM22 TRIM25 TRIM38 TRIM5 TRIM6 TRIM66 TRIM69 TRPM2 TRPM3 TRPV2 TSHZ2 TSPAN8 TSPO TTLL12 TTYH1 TTYH3 TXNRD3 TYMP TYROBP UBA7 UBALD2 UBE2D1 UBE2L6 UBQLN3 UBQLNL UGT1A6 UGT2A1 UGT2A2 UMODL1 UNC13C UNC13D UNC93B1 UNG UPP1 USP18 VAMP5 VASH1 VASN VASP VIM VMO1 VNN1 VPS9D1 VSIG10L VSIG4 VSIR VSTM2L VTCN1 WARS1 WAS WASF3 WDFY4 WFDC2 WIPF1 WNT2B XAF1 XRCC2 YJU2 ZBP1 ZBTB45 ZBTB7B ZC3H12A ZC3H12D ZC3H3 ZC3HAV1 ZCCHC2 ZDBF2 ZEB2 ZFP30 ZFPM1 ZIK1 ZMAT1 ZNF112 ZNF14 ZNF181 ZNF267 ZNF296 ZNF354C ZNF419 ZNF438 ZNF467 ZNF469 ZNF483 ZNF510 ZNF519 ZNF524 ZNF559 ZNF571 ZNF573 ZNF577 ZNF598 ZNF605 ZNF614 ZNF662 ZNF683 ZNF704 ZNF710 ZNF726 ZNF737 ZNF780B ZNF814 ZNF831 ZNF846 ZNF91 ZNFX1 ZNHIT2 ZSWIM4 ZYX
